Paper: PMC9977811 (part 2 of 2)
Gene lists read by software from the paper's tables and supplementary files (Rummagene). Names were converted to human gene symbols, whatever the organism studied; row order is not kept.

Column: Table4.XLSX-B-C-gene
Caption: Click here for additional data file
Genes (1602): POSTN, AOC3, GAL, TDP1, CADM3, AQP1, NPTX2, CALML5, RILP, PNMA2, TPPP, CD40LG, LEFTY2, PSPH, CLGN, SST, STOM, C9orf40, CYFIP2, SULT1A1, GDF10, HGF, HABP2, SPOCK2, DNAJC12, CXCL14, IL6ST, PRAME, IFRD1, BTBD9, TUBA1C, PFN2, PDZD2, HOXB9, SLC15A2, MYBL2, UTRN, GIMAP1, UNG, IRX6, IRX1, ACP5, SCGB1A1, SLC41A1, CFI, MMP24, NETO2, MXRA5, TNNT1, ENPP5, MAP1LC3C, PLK4, STMN1, SORBS2, FFAR2, CCNE1, IVD, SCIN, TUBB3, CHAC1, E2F2, HLA-DOB, PYCR1, TSC22D3, C18orf54, TEKT2, SLC39A14, HSD17B13, AADAC, ITGA8, KLRB1, CHEK2, GIMAP8, ERBB4, VILL, ANKFN1, SYT1, GFRA1, CDK2, SFTPD, FIRRM, BMP2, COL1A2, GNG7, COL4A3, UHRF1, CITED2, GINS3, C1orf162, PDK4, GPT2, NAV1, UCHL1, APOH, ESPN, LDHD, SLPI, ORM1, CDH5, DBF4B, SUSD4, ACTL6A, DAPK1, PUS7, AQP4, NAPSA, GPD1L, UMODL1, PLCH1, RETN, RFC2, PDIA4, SNAI1, GAS7, LHFPL3, TNIK, CCNB2, RANBP1, PAEP, CENPF, KRT80, RGS5, TK1, DAAM2, DES, EPYC, ASPA, AGR3, RERG, TLR2, TROAP, EPDR1, CABLES1, EXO1, CDCA7, SPAG4, ANGPT2, SLC25A21, NUP155, SPHK1, FAM111B, PNCK, OSR1, PID1, ATOH8, ZFP36L2, PITX2, LGI3, MAGEA3, ALOX15B, ASF1B, LEMD1, RASSF5, CEACAM6, SCGB3A1, GSTA4, HLA-E, CHIT1, RGN, CHAF1B, ADH1B, ABCA6, GNA14, SMARCD3, DUOX2, CELSR3, CYP24A1, HNF1B, TNFSF15, DPT, CD207, TXNRD1, CEACAM8, MDK, CD109, SLC2A5, RAB27A, HHLA2, PODN, STXBP1, B3GNT5, MARCKSL1, KIF1A, FCGBP, PHGDH, CD1E, TMEM125, FSCN1, HBA2, FHOD3, RCAN1, IL23A, GMPR, KNDC1, FRMD4B, CD4, MCM4, RXRG, YBX2, FBP1, HSPB7, CA3, GPR160, CAMK1D, TGFBR2, SCEL, KCNK17, TYMS, CX3CL1, POP1, ITGB6, MARK1, CRTAC1, GPC3, AKR7A3, KCND2, HMGB2, CXCL16, KPNA2, INMT, COL21A1, JAG2, HSD17B11, KIF23, ARRDC4, SLC34A2, CR2, KLF4, SH2D3C, RRM2, FOXM1, DBN1, C1QTNF6, KLF2, PFKFB4, NUP37, PAICS, NINJ2, COL1A1, PLCD1, RASL12, ZBTB4, NR4A2, SGCA, CEBPA, SULF1, PPP1R14C, CCDC34, RECQL4, TFAP2A, ITM2A, EIF4EBP1, ELOVL6, NID2, FAM107A, PKIB, C6, SRPX, INHBA, BCHE, BOK, LDHA, NCAPD2, CCT5, THSD1, MYH10, BOP1, CES1, GPR171, SPARCL1, ORM2, HDAC2, CSF3R, RET, BRCA2, TMEM190, UBE2C, SPMIP6, SOX13, TMT1A, B3GNT4, EMP2, CAPS, SLC25A27, CDC25C, MYL6B, BCAM, CD302, SLC16A7, CAPSL, ATP6V0D2, EFEMP1, SERPIND1, DUSP4, IL16, PALMD, DNASE2B, FGL2, CACHD1, LRRN3, RACGAP1, RNF128, HOPX, NCAPG, ATP13A4, SHROOM3, SLC2A1, RHEBL1, SSX2IP, FAM24B, SCUBE2, RAD51AP1, ARHGEF6, TPSD1, ALOX15, TTK, THOP1, BDKRB1, SLC25A10, SERPINB5, GDF15, MYCN, HES6, CLEC4F, SCML2, CRYM, CRY2, CPT1C, CH25H, BRI3BP, ECE2, ZMYND10, POLE, OCLN, SELENBP1, WDR62, CALCRL, IL6R, LRRK2, APCDD1L, LPL, KISS1R, ANKRD29, CHST1, HKDC1, C3, FGFR3, PLXNA2, PLD4, TGFBR3, VGF, COL5A2, POLR1G, MTUS1, SVEP1, FANCA, EPHA2, FGFR4, PTPRM, WDR76, MYBL1, RNF183, IGF2BP2, CILP, AGMAT, CCL17, ADRA2A, NTN4, MOXD1, RASSF2, RSPO1, CA2, ELN, LGALS2, FANCI, TDRD10, DYNLRB2, PGAM5, IQGAP3, GABRA3, SELPLG, AHNAK, NR4A1, AKAP14, NEDD4L, KIFC1, IFT140, RNF145, ARHGAP11A, COL3A1, PUS1, FGFR2, CDC6, SNRPD1, TOMM40, APOBEC3B, PLSCR4, RASSF7, FRY, GNG4, ABI3BP, SPRY2, PRODH, ENPP1, THPO, GAS2L2, LTA4H, SELP, HBB, HLTF, CAV1, CTSF, ATP13A3, CTHRC1, CTSH, C1orf116, TMEM45A, DIO2, ELOVL7, LDB2, MDFI, MMP15, PLEKHH2, CLXN, PRSS3, SNCG, PTK2B, ARC, ATAD2, CD74, TCF21, SHMT2, LYPD3, TWIST1, DCN, CD300LG, RRM2B, MCM6, CXCL2, SLIT3, NUF2, EVI2B, USP44, MACROD2, OMG, KIF2C, SFTPC, IL17C, TMEM63B, NTNG2, EDNRB, TP53INP1, KLHDC7B, CIRBP, HLA-DMB, ALS2CL, HS3ST2, CALCB, TNS1, MCM10, DAB2, SIGLEC6, RBMS3, GRIA1, PADI3, CENPK, S100P, CLU, DIRAS3, ABCC6, HOXB6, CAPN3, FADS1, PPP1R14B, GPR19, PGM5, SLC47A1, KIF4A, MAP6, CAT, SLC16A4, DIAPH3, PRSS12, NUSAP1, HSPB6, RAD54L, CLSPN, DMBT1, AKAP13, DNAI7, WFDC2, MCM8, GSTM5, PER1, LTBP2, F13A1, CENPQ, PLAC1, PPP1R12B, SGMS2, P2RY13, GPI, CHEK1, KIF3C, CD93, B4GALT6, BIRC5, HLA-DPB1, LTBP4, CNTN6, RIC3, IRX3, ANGPTL4, MOCOS, ECT2, AMY2B, HTR3A, FAM3D, SOCS2, MS4A2, CDC7, IL20RB, THRB, PHYHD1, INCENP, BTG2, MPZL2, BLM, MALL, MEGF11, CLIC3, CHRNA5, WASF1, C4BPA, PLEK2, GPD1, C8orf34, LMO3, AVPI1, CHAF1A, POLR3G, RASL11A, LST1, CAV2, IGFBP3, SLC40A1, GPX3, NPC2, ANKRD44, CORO2B, TRPM8, LGI2, MAGI3, HTRA3, SPIB, ZNF540, LYPD6, SFRP2, CD81, VIL1, CPD, SYT7, STRA6, EYA2, MSI1, FOXF1, KCNJ15, RORC, SPON1, PACSIN1, ACOX2, SCG5, VWA3A, PMP22, MAL, BMP3, PDCD2L, HLA-DPA1, AFF3, LY6K, COXFA4L3, KCNQ1, HMGB3, ABO, GTSE1, LRRC15, FOSB, PRC1, CD34, BTNL9, CTXN1, MEST, PGC, VSIG2, TUB, KCNK5, ENPP4, CCR4, COL7A1, CALU, GJB1, NKD2, XPOT, TRIM59, ASCL1, KCNK3, QPCT, VEGFA, SLCO2B1, CD36, ACSS1, RAMP2, GJB2, CKS2, IRF8, SH3PXD2B, ADRB1, MSLN, TUBB2B, ESM1, KIF15, PSAT1, KLK14, WIF1, SHCBP1, CGNL1, RDM1, RNASE1, SRD5A2, ADAMTS4, RAD51, CLEC10A, HOXB8, FADS2, ID4, COX4I2, NFIX, PSRC1, CD1A, POLE2, IGF2BP1, TYRP1, MAOA, CLIC2, HPDL, PI16, F11, FCN3, MYCT1, FUCA1, PLK1, NUP107, PXMP4, MMP12, TMEM130, AQP3, CHAD, UPK3B, ALDH5A1, COL5A3, MEX3A, E2F7, PPAT, RFC5, DDX11, TBX5, PITX1, C5orf34, DUSP1, MMRN1, C1orf198, MLPH, SHC3, CPB2, ARHGAP30, CA4, TOB1, SV2A, ENO1, TNFSF4, CTDSPL, SYT13, NEDD9, SLC7A1, MMP11, IGFBP7, TREM2, LRFN4, LGR6, PTPRC, CLIC5, STEAP4, CYP39A1, FABP3, TSPAN7, GINS2, RRAD, GGT6, IL1R2, SHROOM4, MVP, FOXA2, PROS1, PIP5K1B, SLC16A11, TMEM145, EHD2, NCAPH, CYP4B1, GREM1, TMPRSS11E, RTN4RL1, SRPX2, NXPH4, TNNC1, DCBLD2, PHLDA3, GADD45B, FANCG, DOK4, MS4A1, MMP9, CPM, MARCO, CD59, ELOVL4, FOLH1, KIF18A, PAK1IP1, MTBP, UBE2S, FOS, CD55, ALDH3B2, C16orf54, SCNN1B, SLC16A5, CCR7, RBL2, CYP27A1, LY86, TMEM158, COL11A1, FEN1, GJB3, IGF2BP3, PTPRH, DTYMK, ASAH1, LAMA2, EVPL, CKAP2, HAS3, CCL19, CENPN, RCSD1, BUB1, ICAM1, CHI3L2, GNG11, SPTLC3, GPR37, RRM1, EME1, MEX3D, PTPRB, NME1, NPNT, NXF3, DONSON, TTC29, VIPR1, DNAH9, CCNE2, TOP2A, CALCA, IL7R, CENPM, RCOR2, RAC3, PRIM2, SLC39A8, PTTG1, DNASE1L3, SLC4A4, FXYD1, VCAN, TAMALIN, CCL7, SLC26A9, TACC1, CD1C, BOLA3, HOXA10, PAQR4, CDKL2, MCM7, RNASEH2A, MAOB, ZMAT4, PER3, CYB5A, AGTR2, TLR5, RAPGEF5, MBIP, ZNF695, HOXA1, CCT6A, UCK2, B3GNT8, CDK5R1, CSRP2, ST6GALNAC6, ITGA9, FOLR2, HMCN1, S100B, ZYG11A, ACSL5, LMO7, SMOX, CDC20, ATAD5, TNFSF12, SLC27A3, HOXD10, CHGB, FOXA1, IGFBP4, MYBPHL, ACOT7, LNX2, CCDC69, WDHD1, ZWINT, NPR1, CIITA, FRZB, LRP2BP, SYNJ2, PCNA, CD48, PTHLH, TNFSF11, CA9, FHL2, NRIP3, GZMB, ERN2, CNGA4, SPRY1, UBE2T, DTX4, ATP1B2, CIB2, OGN, USP54, OLFM1, FKBP4, CHIA, HSPD1, SLC7A5, PAFAH1B3, RSPH1, PMAIP1, RASGRP2, PHACTR1, FNDC1, FABP4, VEPH1, PGM2L1, SSTR1, SASS6, TRIM22, NDC80, PGK1, FCGRT, CPVL, CYSLTR1, TRIP13, CLDN18, PECAM1, AQP7, NR3C2, STOML3, HOXC6, MAGEC2, SHOX2, TOPBP1, FOLR1, TAS1R3, RAN, OLR1, SORBS1, DHRS3, SOX7, MT1H, EPB41L4A, SPRY4, KREMEN2, FOSL1, ITGA11, BEX4, PLA2G10, MMP28, EDARADD, FCN1, EPHB2, NR0B2, CENPO, LMTK1, STIL, ABCA3, CBX7, RASGRF1, ASNS, ZMYND12, ADAMTS8, MEF2C, RAB17, ATP11A, ERCC6L, ANGPT1, STX1A, CCL20, HTR1D, ADM, TMEM163, CFTR, DPEP2, TPI1, PTGDS, NELL1, ARTN, PIK3IP1, SESN3, AURKB, IGSF10, ITIH5, AK1, SLC1A7, MR1, TMEM37, HPGD, RAI2, ALDH1A1, MFAP4, EFHC2, GAPDH, ANLN, GIMAP7, RBL1, TLR3, HOXC9, LYZ, CD37, ANK3, CDH2, PPP1R1B, DPYSL2, TSKU, CTSG, DLEC1, KCNMB4, SPC25, MCM5, SMS, SCTR, CHAC2, VRK1, IQGAP2, SFRP5, BRIP1, SCARA3, SLC16A14, EPHX1, LGALS1, NR4A3, CA10, HMGA2, STEAP1, PFKP, GMPS, SKP2, SPAG5, DNMT3B, SLC1A1, ALDH3B1, SPEF1, FGB, CHTF18, GAS6, ST3GAL5, MCM2, FAM117A, BRCA1, LTB, FAM3C, ATP8A1, TOX, DTL, LOXL2, CBX2, GPC4, CYYR1, SYNE1, F8, SLC6A8, MMP14, C1QL1, ACSM3, ANKRD1, CYP2S1, HMMR, HLA-DOA, RCAN2, ELF5, CDCA4, FOXQ1, PRX, XRCC2, IL17RD, FST, MFNG, BEX2, RAP1GAP, ZMYND15, UCN3, IKZF1, CENPI, LIMS2, PPIL6, ADAMTS1, SOX2, DISP1, CDC42BPA, ALDH1B1, ITPR1, GPRC5A, FAM133A, SLC12A8, TSPAN4, BIRC3, KCNA3, KIF14, RSPO2, GLB1L3, PIGR, OSR2, REEP2, FGL1, CCND3, OBP2A, CCNF, HPRT1, ZP3, GLCCI1, NEK2, LAMP3, SLC7A11, FBLN5, TMEM38B, TMEM171, HOXD1, TRIB3, DBF4, CCL11, YEATS2, LRRC36, REPS2, RFTN1, EZH2, SBSN, POU5F1, IRX5, FHL1, DEPDC1B, FOXD1, SAC3D1, GGH, STAP1, PIF1, ALOX5, KCND3, POPDC3, NOSTRIN, MAMDC2, CCDC86, HSPE1, SEMA4A, PLA2G4F, ADAMTSL3, SLC44A4, GLDC, HLA-DQA2, LIMD1, COL2A1, MYH11, SLC27A1, PLAC8, CDKN3, ABCA8, MAD2L1, CLDN5, NUDT1, LTF, MKI67, ESCO2, MGLL, CASQ2, ACADS, TMEM87A, LGALS4, BUB1B, C6orf118, EGR1, SRPK3, POLA2, ITLN2, PI3, EPHX2, SACK1A, RGS22, CD83, SCARA5, TRPC6, CENPE, CD22, ENO2, DSN1, SLC4A11, GAS2L3, B4GALNT4, AZU1, SUSD2, ARHGDIB, BLK, ADRB2, MAST4, MYOZ1, IL18, PRIM1, ESPL1, TEAD4, APOBEC2, SLC16A3, ALDH3A1, MPEG1, PXDN, PTPRT, MRPL12, CD300LF, SEC14L4, MB, CSE1L, EDA2R, CDCA5, COL4A4, UBL3, SEMA3A, PLLP, ARHGEF15, KCNJ5, SUV39H2, CCL18, TUBB, ECHDC2, ROS1, MUC15, ACOXL, SYNGR3, TSPAN3, CXCL6, TMPRSS2, TNFAIP6, C1orf87, NKX2-1, MS4A7, MEGF9, PLCB1, FANCB, ENTPD3, FAM20A, KNTC1, LIMCH1, DDAH1, POLQ, ADHFE1, IGSF6, STEAP3, CNIH2, CACNB1, ADAMTS12, CYP4X1, CKS1B, CCL22, CYCS, RAB3B, ARRDC3, CCL23, SLC29A4, SPATA18, PRDM16, ETV1, ROBO2, FANCD2, DLL3, BIK, TMC4, KHDRBS2, NDN, FJX1, ZMAT1, FIGNL1, TPPP3, FRMD5, RNF186, FLNC, MELK, SATB1, DSP, RAB37, HSPA1A, TCEAL2, ICAM5, ZFP36, POP7, NGEF, HOXC8, PLOD2, CLEC3B, CLIC6, TIMELESS, TBX4, ACADL, TRAIP, PCSK1, SFTPB, GIMAP6, SORCS2, CAMK2D, CX3CR1, SCN3A, FLRT3, CLEC14A, STYK1, CAPN9, MLLT11, GNPNAT1, IBSP, TXNIP, PLAU, ZNF704, CDCA3, TBX2, WNT11, HYAL1, LSAMP, ADCY9, PRKCQ, HSPB8, HSD17B4, NRGN, SERPINA1, MAP6D1, ABCC3, CST5, TNXB, MYO5C, MMP1, SULT1A2, CCL26, HNMT, AHNAK2, MNDA, PRAP1, IER5L, CEACAM4, DNAI1, ROBO4, CACNA2D2, TEKT1, ZBTB16, IL17RE, WFDC3, PBK, GMNN, APOC1, ALPL, CTSE, P2RY14, DKC1, RAMP3, HMGA1, VAMP2, SCGB2A1, HYLS1, TBX15, EPS8, OGDHL, CARD14, CHRNA9, CENPH, RHOBTB2, GUCY1A2, ALDH2, TMEM100, PDE4C, FBXO32, FCER2, SLC6A4, RBP4, THBS2, ISG15, NCAPD3, SUV39H1, SPP1, PDSS1, CPA3, GALNT12, STEAP2, CACNG6, FBXO2, ALDOA, HOXD9, RGL1, CNTNAP2, TACC3, CAMK2N2, FHL5, LRRC46, LMOD1, PPP2R5A, A2M, PTPN13, CENPA, PENK, VWF, CCNA2, RBP5, TEF, GINS4, MRPL47, SP8, FMO5, RAD54B, PAPSS2, PLCXD3, SAP30, COL14A1, HOXB7, TST, MYOCD, HDC, NME5, RPL39L, C7, SPAG6, CD1B, MASTL, CDC42EP1, TFPI, KIF20A, UNC13B, ARHGAP24, C1QTNF7, CPAMD8, NEIL1, ASPM, GALNT6, LDLRAD1, PRKAA2, P4HA3, GINS1, MMD, SEMA5B, LRRC31, TPSAB1, TUBA1B, EMB, GPC6, SACK1D, SIAE, SNRPB, CCDC17, UST, SCGB3A2, RHOJ, TEK, BANK1, HSD17B6, RHOV, FLI1, BNIPL, AURKA, NRM, CNR1, E2F8, ADAMTS5, FBXO5, TMPO, DUSP14, KLK12, LMNB1, PRTFDC1, MRPL15, COCH, IRX2, STC2, CST3, HLA-DRA, THBD, OIP5, KLF15, LIPH, HHIP, CDCA8, HLA-DRB5, FMO3, PYGL, TMEM119, STC1, CCNB1, CCNP, PCSK2, GCLC, ERG, ADAMTSL2, GMFG, HELLS, S100A2, EDN1, SACK1E, ITLN1, PHF19, MEGF6, E2F1, CALML3, NOD1, CLDN23, SCN4B, CABYR, EMCN, PITPNC1, GRIN2D, FCER1A, PKMYT1, DLC1, FCHO2, SESN1, CEP55, MFAP5, IGSF9, F12, SLC5A9, SPOCK1, PRG4, AUTS2, TCEA3, MYEOV, DLX3, ATP1A2, RNF144B, SHH, RFC3, ESAM, TMEM65, SLC16A1, FOXF2, LYPD1, ART4, COLEC12, RPS6KA2, TPX2, CDT1, ZNF750, ELAPOR2, APOD, SMAD6, NCAPG2, HLF, FMO2, GPRC5C, DAPK2, ITPR2, TCF19, RBPMS, JAM2, ANGPTL1, SPNS2, CDKN2A, ACADSB, PAX9, IL33, SNX25, CDO1, ADAM12, DPP4, PSMC3IP, CD69, PEBP4, CENPL, RFC4, PRR7, SPN, SPINK5, MGP, EPAS1, BAAT, AMOT, MEOX2, FXYD3, PLA2G4E, PLA2G12B, PBXIP1, MUC1, AIM2, SYNPO, KIF11, CDC25A, SERPINB4, MTHFD2, P2RY12, COXFA4L2, SLC46A2, SEC61G, EGFL7, NMU, ASS1, SPMIP8, SMC2, TUBG1, TMEM106C, GATA6, FAM81B, CTSO, CIMIP1, BMAL2, SOSTDC1, IYD, LIPA, CHRDL1, MCM3, PTGER4, IFT57, ROPN1L, SIGLEC1, RGS17, FILIP1, TAPT1, IL11, HLA-DMA, ANKRD13B, CFD, HLA-DQA1, CLUL1, CLCN2, SLC22A3, MT1G, DNAJC9, LMNB2, KIF12, DUOX1, CISH, PLA2G1B, SIX2, CLDN2, CEBPD, CD52, AGER, BTK, GYPC, GKN2, MND1, DEPDC1, COL12A1, GCNT4, CCL8, FKBP10, SMARCA2, SOD3, SNRPF, CALCOCO1, PON3, EGLN3, GTF2IRD1, AXIN2, PKNOX2, YKT6, C1orf21, BMP5, PRELP, CYBRD1, GALNT14, ENO3, SCN7A, SLIT2, CDH24, NDRG2, SCARF1, ZNF367

Column: Table1.XLSX-Sheet1-gene
Caption: Click here for additional data file
Genes (153): FKBP3, ARRB1, CCT8, HDAC5, GPX3, EPAS1, SORL1, DNAJA1, SMNDC1, GALNT4, COXFA4L3, PXMP4, FRZB, TTC19, HAT1, ACSL5, CDKN3, UQCRB, FOXM1, TOP2A, SLC25A17, PPP2R2C, PEX11B, CTBP2, CSE1L, LMNB1, STIL, FHL1, FMO3, TUBA4A, ASPH, GTF2A2, GPD1L, CACNB4, FMO4, SLC7A11, DUOX1, KITLG, KPNA4, CCT4, PFN1, DERA, SORD, EPB41, PIK3CA, ACOX2, CD1D, GCLC, RPE, HLA-DRA, PRR15, SIRT2, ARHGDIB, TXNRD1, CA9, S100P, COX8A, TCP1, DHCR7, PSMA5, TP53I3, SSTR4, GMFB, NCOA4, PAOX, MFAP3L, RPIA, PEX26, OPN3, PGD, COX5A, SLC7A5, TNPO1, DSG2, HSPA1A, CBX3, HLA-DOA, SNN, CXCL5, NUP107, TNFAIP6, CASP9, ASAH1, HCCS, SFXN1, SLC3A2, ALDH2, AQP4, TCOF1, KCNK1, TLR2, YPEL5, SCO1, LBR, HSD17B4, PTPRC, SLC35B4, BDH2, NME4, ST13, PGM2, PCNA, RAN, COX6B2, UBE2R2, UBE2V2, CRYL1, ARID4A, BMP7, GLRX2, ZNF185, RAP1GAP, NOS1, MFAP5, NCF4, FMO2, STC2, PPIA, HNRNPR, CDC27, CDC73, PARP15, ACSL3, CAT, AGPS, LDHA, INSL4, NPAS2, ABCD1, CYP27A1, HSP90AA1, PTGES3, EPHX2, ANK2, PGAM1, HSPA4, CRYM, GAPDH, ITGA9, ESPL1, G3BP1, PSMB5, TXN, DHFR, KYNU, KPNA1, LIG1, KLF4, USP14, LAMC1, HVCN1, UBE2D1, FBXO5

Column: Table5.XLSX-Sheet1-Gene
Caption: Click here for additional data file
Genes (5): RHOV, TLR2, HLA-DQA1, TYMS, ANLN
